Paper: PMC8354951
Gene lists read by software from the paper's tables and supplementary files (Rummagene). Names were converted to human gene symbols, whatever the organism studied; row order is not kept.

Column: 12282_2021_1241_MOESM4_ESM.xlsx-Sheet1-Unnamed_3
Caption: Supplementary file4 (XLSX 135 KB)
Genes (156): A3GALT2, AARD, AKR1C3, ALCAM, ALDH3A1, ALDOB, ANXA3, ARHGAP22, ARHGAP36, ARHGEF2, ATP13A4, ATP6V0D2, BCL2, BDKRB2, BMPR1B, BRINP2, BST2, C1QL3, C1QTNF9B, CALML5, CCNA1, CDH26, CFAP36, CHMP4A, CLIC6, CMPK2, CNGA1, CRK, CRYBG3, CXCR4, D2HGDH, DDX60, DDX60L, DEFB1, EGLN3, EIF2AK2, FABP7, FETUB, FGB, FHIT, GABRP, GALNT4, GALNT6, GBP1, GNB4, GNG11, GPC6, GPX2, H6PD, HLA-DQA1, HMGA2, ID1, IFI16, IFI35, IFI44, IFI44L, IFI6, IFIH1, IFIT1, IFIT2, IFIT3, IFIT5, IFITM1, IFNL3, IGFL3, IRF7, IRF9, ISG15, ITM2B, ITPRIPL2, JAK2, KCNAB1, KCNK18, KCNMA1, KIAA0319, KRT24, KYAT1, LAMA4, LAMP3, LIN54, LIPK, LRRC17, MAF, MAOA, MARCKS, MCAM, MX1, MX2, NCAM2, NEB, NME9, NOL11, OAS1, OAS2, OAS3, OASL, OLFML3, OR51T1, OR5K3, OR9I1, PARM1, PARP10, PARP12, PARP14, PARP9, PCDH8, PCP4, PLAAT4, PLSCR1, PSMB8, PSMB9, PTPRN2, RAB31, RASGEF1B, RBM11, RIGI, RP1L1, RPE65, RSPO2, RTL1, RYR1, SACK1E, SAMD9, SCN5A, SDK2, SEMA3E, SEMA6D, SERPINB9, SLAMF7, SLC26A9, SLC39A8, SMAD7, SMAD9, SMIM21, SP110, SRGAP3, STAT1, STX12, SV2C, SYT17, TAAR6, TCN1, TLCD3A, TNIK, UBE2L6, UGT2B15, USP18, VEPH1, VPS35L, XK, ZBP1, ZC3H11D, ZIM2, ZNF404, ZNF446, ZSWIM6

Column: 12282_2021_1241_MOESM4_ESM.xlsx-Sheet1-Unnamed_6
Caption: Supplementary file4 (XLSX 135 KB)
Genes (159): A3GALT2, AARD, AKR1C3, ALCAM, ALDH3A1, ALDOB, ANXA3, ARHGAP22, ARHGAP36, ARHGEF2, ATP13A4, ATP6V0D2, B3GNT4, BCL2, BDKRB2, BMPR1B, BRINP2, BST2, C1QL3, C1QTNF9B, CALML5, CCL5, CCNA1, CDH26, CFAP36, CHMP4A, CLIC6, CMPK2, CNGA1, CRK, CRYBG3, CXCR4, D2HGDH, DDX60, DDX60L, DEFB1, EGLN3, EIF2AK2, FABP7, FETUB, FGB, FHIT, GABRP, GALNT6, GBP1, GNB4, GNG11, GPC6, GPX2, H6PD, HLA-DQA1, ID1, IFI16, IFI27, IFI35, IFI44, IFI44L, IFI6, IFIH1, IFIT1, IFIT2, IFIT3, IFIT5, IFITM1, IFNL3, IGFL3, IRF7, IRF9, ISG15, ITM2B, ITPRIPL2, JAK2, KCNAB1, KCNK18, KCNMA1, KIAA0319, KRT24, KYAT1, LAMA4, LAMP3, LIN54, LIPK, LRRC17, MAF, MAOA, MARCKS, MCAM, MX1, MX2, NCAM2, NEB, NME9, NOL11, OAS1, OAS2, OAS3, OASL, OLFML3, OR51F1, OR51T1, OR5K3, OR9I1, PARM1, PARP10, PARP12, PARP14, PARP9, PCDH8, PCP4, PEG3, PLAAT4, PLSCR1, POC1B-GALNT4, PSMB8, PSMB9, PTPRN2, RAB31, RASGEF1B, RBM11, RIGI, RP1L1, RPE65, RSPO2, RTL1, RYR1, SACK1E, SAMD9, SCN5A, SDK2, SEMA3E, SEMA6D, SERPINB9, SLAMF7, SLC26A9, SLC39A8, SMAD7, SMAD9, SMIM21, SP110, SRGAP3, STAT1, STX12, SV2C, SYT17, TAAR6, TCN1, TLCD3A, TNIK, UBE2L6, UGT2B15, USP18, VEPH1, VPS35L, XK, ZBP1, ZC3H11D, ZNF404, ZNF446, ZSWIM6
